Paper: PMC9869165
Source: Rummagene, which extracts columns of genes from supplementary tables. Genes are given as human symbols even where the study used another organism, and not in the table's order.

Column: fimmu-13-1067661.nxml--Interleukin_IL
Caption: and IL-12 can be found at altered levels in patients with RSA (121–123) ( **Table 1**)  Interleukin levels in normal human pregnancy and recurrent spontaneous abortionIL-1βIL-2IL-4IL-6IL-10IL-12IL-15IL-17IL-18IL-22IL-25IL-27IL-33IL-35
Genes (9): IL4 IL2 IL27 IL6 IL18 IL17A IL15 IL10 IL22
